Paper: PMC4455334
Gene lists read by software from the paper's tables and supplementary files (Rummagene). Names were converted to human gene symbols, whatever the organism studied; row order is not kept.

Column: 12864_2015_1606_MOESM1_ESM.pdf-15-MYADM
Caption: Genomic DNA from a male bezoar (Capra aegagrus, BioSample number is SAMN0328242**1**)  Contains Supplementary Figures S1–S13 and Tables S1–S23 and Supplementary methods
Genes (5): BTN1A1, PRAME, KIR3DL1, MYADM, ABCC4

Column: 12864_2015_1606_MOESM1_ESM.pdf-17-LGALS9B
Caption: Genomic DNA from a male bezoar (Capra aegagrus, BioSample number is SAMN0328242**1**)  Contains Supplementary Figures S1–S13 and Tables S1–S23 and Supplementary methods
Genes (15): MAGI1, ERC2, CBX3, DOCK11, HELLS, G3BP1, TRIM5, PMAIP1, RFX3, GABRB2, CFH, NBEA, PLXDC2, PI4K2B, NR3C2

Column: 12864_2015_1606_MOESM1_ESM.pdf-18-Unnamed_0
Caption: Genomic DNA from a male bezoar (Capra aegagrus, BioSample number is SAMN0328242**1**)  Contains Supplementary Figures S1–S13 and Tables S1–S23 and Supplementary methods
Genes (12): HELLS, MITF, GNAQ, ATRN, SLC7A11, OCA2, FIG4, BLOC1S5, ASIP, OSTM1, VPS33A, TRPM7

Column: 12864_2015_1606_MOESM1_ESM.pdf-19-Unnamed_1
Caption: Genomic DNA from a male bezoar (Capra aegagrus, BioSample number is SAMN0328242**1**)  Contains Supplementary Figures S1–S13 and Tables S1–S23 and Supplementary methods
Genes (15): TRIM5, G3BP1, DOCK11, CBX3, CFH, ERC2, PI4K2B, MAGI1, HELLS, LGALS9B, PMAIP1, PLXDC2, NR3C2, RFX3, NBEA

Column: 12864_2015_1606_MOESM1_ESM.pdf-20-GABRB2
Caption: Genomic DNA from a male bezoar (Capra aegagrus, BioSample number is SAMN0328242**1**)  Contains Supplementary Figures S1–S13 and Tables S1–S23 and Supplementary methods
Genes (7): ASIP, KIR3DL1, BTN1A1, ABCC4, NPAS3, MYADM, PRAME
